Paper: PMC8189435
Source: Rummagene, which extracts columns of genes from supplementary tables. Genes are given as human symbols even where the study used another organism, and not in the table's order.

Column: mmc3.xlsx-UPS_array-Alias
Caption: (Skp, Cullin, F-box-containing complex), several proteasomal subunits, and the autophagy factors Atg8 and Atg12 (**Table S2**)  Table S2. List of mutants in the UPS array, related to Figure 2
Genes (10): MAEA ART4 LTN1 MARCHF6 CNOT4 VPS18 ART1 CDC34 ART3 UPF1
